Source: Rummagene, which extracts columns of genes from supplementary tables. Genes are given as human symbols even where the study used another organism, and not in the table's order.

Genes (260): ARHGAP17, ABCC3, RANBP17, SLC22A4, BCAS1, CYSLTR1, CYBB, GALNTL6, TVP23A, FAM114A1, CRTAM, KCNK10, ARFGEF3, JAML, GPR18, PLIN3, FAM149A, NFATC2, CLGN, SOX8, SIPA1L1, MOCOS, NR2F2, OAF, TMEM47, PTPN7, SMPD3, FGF12, RAB26, ACSL5, ASB2, PTPRN2, TDRKH, MAMDC2, CCR6, SCN4B, INSRR, ARHGEF4, P4HA2, ELOVL7, MAP4K5, ABTB3, MPEG1, SH2D2A, TTYH3, CNP, PABPN1L, ARHGEF12, LACC1, PARVG, CYP4V2, LIX1, DYNLRB2, SPECC1, RSPH3, MYO18B, SOCS1, MRAS, CPNE8, CCNI2, DACT2, OSBPL10, KLRG2, SPNS3, SELE, GNG12, EFHD2, FNBP1L, MATK, MGLL, RGS6, WNT9A, PHLDB1, GRIA3, STAT4, KANK1, SC5D, OTULINL, PFKFB3, ADAP1, DOCK1, PAPLN, P2RX1, IRAK1BP1, SMARCE1, NAGPA, BASP1, PPP1R3B, IL4R, ARPC1B, AHR, ATP2B2, ALCAM, C2CD2, GPR39, RNF157, PLAGL1, MFNG, OIT3, MCL1, RASAL1, GPR157, BLVRA, CABLES1, ADAMTS10, SOX9, CHMP4C, HIC1, JPH2, TES, JHY, TNIP2, TAGLN2, PDLIM1, DROSHA, SCN8A, ADGRG5, LOXL3, CLMP, EDN3, DNAI3, RHOG, FUCA1, CD47, SNX7, JAK3, ARHGAP27, CARD11, CD3E, S1PR1, CD83, HIVEP1, ITGA2, PLS3, FSTL5, MMP17, FAR2, TBX6, COTL1, CYRIB, EEF2K, FLT1, TMEM51, KCNK17, FXYD6, DMXL2, KLHL17, ADCY7, GREB1L, ARHGAP6, TIMD4, STOM, DSG2, ABI3, SAMSN1, ERAP1, HAVCR1, CIMIP5, LRRK1, CHST15, FGL2, ADCY6, LLGL1, TNFRSF25, TMEM64, AKAP12, FSCN1, CIITA, RORC, PIK3R5, SEC14L5, RBP2, SCN5A, IL21R, SUN2, ARHGEF3, OBSL1, ADAM33, TMC7, CNTNAP1, SLC12A9, SH3BP5, CSRNP1, SCG3, GRAP, CRISPLD2, AGR3, IL2RG, PRKCQ, VOPP1, PLA2G4A, HRH2, INPPL1, PLEKHO1, FBP1, TMPRSS13, FRMD4B, NCF4, PAK1, KCNIP1, NEUROD6, ARPP21, LFNG, BMAL1, KIAA1217, SH2D1A, PAG1, TMEM200A, IFIH1, CDYL2, GRK3, LRRC71, LRRN1, MADCAM1, FRZB, SLC48A1, MTHFS, IRF1, HCK, HK2, PAM16, ZNF423, SCIN, CD3D, CNDP1, CRACD, MAN1A1, PPP1R14C, ZNF185, ZPBP2, ARG2, CHN2, CARMIL2, FN1, DSCAML1, PIK3R4, HELZ2, CBFA2T3, RNF43, JPH1, MPZL3, IL16, FGD4, RIMS4, THEMIS, ST14, NAAA, FRAS1, BCL2L14, CHRNB2, PLXNA2, CPEB2, KCNK1, CTNND2, SORBS2, LAMP3, UST, ADORA2A, ANKDD1B, CYTH4
Column: mmc2.xlsx-Upregulated_in_H3_3_KO-Gene_name
Caption: See also Figure S1 and **Table S1**  Table S1. List of Genes Significantly Upregulated or Downregulated in h3.3 versus Wild-Type RNA-Seq, Related to Figure 1

Genes (209): FOSL2, CEMIP2, TMEM150A, NOX1, PCLO, CSMD2, COL20A1, PSPH, JAKMIP3, GNAQ, TRIB1, CCDC83, ZEB2, GRID1, H3-3B, CRACR2B, SGPL1, SMAD3, ZNF541, NAB1, SPRED2, TBC1D32, AP1S3, BTAF1, HIP1, RXYLT1, RAG2, ARRDC1, ITGA4, FZD3, CACHD1, NRK, H3-3A, UNC119, JCHAIN, ZBTB47, CYP46A1, KIAA1549, ANGPT4, DYRK2, UTRN, STC2, ATP2B1, MCC, CCDC69, UNC79, PHF19, CEP70, BRD3, PLCD3, HIVEP3, TMBIM1, SGSH, ZNF704, TEF, PTPN5, RCCD1, RBBP8NL, ARHGEF26, LRFN3, SCG2, AXIN2, BLK, FERMT1, CYFIP1, PLOD1, MAML3, VWA3B, IQCH, FOXP2, CELSR1, CHGA, IL13RA1, PTPN21, ARHGAP42, ABI3BP, ID3, FAM53B, SERTAD2, DDO, TMEM63C, STK38L, RFTN2, ROR1, PKD1, GPT2, OSBP2, GAS7, IQSEC1, ST6GALNAC6, BMAL2, TOX, DPCD, PLCH1, ARHGAP18, PHYHD1, GP5, RIMS2, PIK3CD, PCOLCE2, ABL2, TRIO, HS1BP3, ELMOD2, AIF1L, DOCK4, ARHGAP35, KLF2, EPB41L1, RHBDL3, SLC9A1, LIG1, CARD9, PLEKHM3, SNAI2, LAMB1, DKK3, ATRNL1, FYCO1, LAMA5, C10orf71, SHANK2, PFKFB4, ELAPOR1, SLC9A9, MICAL2, SLC47A1, PLEKHH2, SESTD1, TTLL7, SLC20A2, OSBPL6, SLC35B2, RCN1, ACOT13, FRRS1L, SLA, TIE1, INA, BAZ2B, CNNM1, RALGDS, SLC39A8, RASSF3, DNAH1, AICDA, DHRS12, PLEK, COL1A2, PTCHD1, DIRAS1, PRODH, ALOX5AP, ZMYND11, SHROOM3, HIPK3, SPATA18, PLS1, FKBP9, TRIM66, IRAG2, MMP9, GALNT17, SCUBE1, PLXNB2, SPRY2, KCNQ5, SLC44A3, PDE5A, MYO1D, IFI35, GCNT1, CLSTN2, ZBTB37, PHACTR3, CAMKK1, TGFB2, DSCAM, MATCAP2, GYPC, CA12, EPN3, PTPRK, CCDC149, BACH2, OMD, SDR16C5, BDH2, ZNF503, FARP2, CR1L, PLXNB1, DNAJB2, MOXD1, BCL2, MFGE8, PLPP4, DIAPH3, ANKRD50, SV2B, PARD3, TMEM108, LMO4, CCDC125, PROM1, KCND3, RAB32, THNSL2, INPP5F
Column: mmc2.xlsx-Downregulated_in_H3_3_KO-Gene_name
Caption: See also Figure S1 and **Table S1**  Table S1. List of Genes Significantly Upregulated or Downregulated in h3.3 versus Wild-Type RNA-Seq, Related to Figure 1

Paper: PMC4175177
